Paper: PMC5027634
Gene lists read by software from the paper's tables and supplementary files (Rummagene). Names were converted to human gene symbols, whatever the organism studied; row order is not kept.

Column: 13041_2016_265_MOESM13_ESM.xlsx-Sheet1-Unnamed_1
Genes (6): SOX1 POU5F1 PAX6 GAPDH NANOG LIN28A
